Paper: PMC7272465
Source: Rummagene, which extracts columns of genes from supplementary tables. Genes are given as human symbols even where the study used another organism, and not in the table's order.

Column: 12276_2020_Article_438.nxml--Ligands
Caption: by PAMPs, DAMPs, and cytokines promote liver injury by producing interferon (IFN)-γ, interleukin (IL)-22, IL-**1**  DAMPs and PAMPs in ALDGlutamateTLR4, RAGEP2X7‒TLR3TLR9, NLRP3TLR9CD40RARs, RXRsCD36LPSTLR2TLR5CLEC7A
Genes (9): CD36 CD40 CLEC7A IRF6 P2RX7 TLR2 TLR3 TLR5 TLR9
